Source: Rummagene, which extracts columns of genes from supplementary tables. Genes are given as human symbols even where the study used another organism, and not in the table's order.

Genes (28): ZNF212, PAK4, FYB1, ARID5B, GLIS1, PDE5A, ZFYVE1, ARHGAP18, ARHGEF28, UBE2E1, TCF25, ABCA4, INO80, PDE11A, LAMA2, TSHZ2, PPP3CB, RBPMS, MTMR12, CCDC14, TMEM68, TENM2, MOB1A, DZIP1L, MGMT, FBN1, ADGRV1, IGSF21
Column: ACEL-21-e13555-s003.csv--UCSC_RefGene_Name
Caption: 0.05 and a β methylation difference of >0.02 or <−0.02 (2% methylation difference) (Table **S1**)  Table S1  Click here for additional data file

Paper: PMC8844112
